Paper: PMC11914931
Gene lists read by software from the paper's tables and supplementary files (Rummagene). Names were converted to human gene symbols, whatever the organism studied; row order is not kept.

Column: CHEM-31-e202404462-s001.pdf-11-Si1
Genes (6): C4A C3 C2 C5 C7 C6

Column: CHEM-31-e202404462-s001.pdf-11-C1
Genes (13): C6 NDUFA5 C9 C3 C7 C4A NDUFB4 NDUFA6 C2 C5 TBL1XR1 PLAC8 PLEKHM1

Column: CHEM-31-e202404462-s001.pdf-11-C30
Genes (8): CD80 NDUFA2 POLR3G NDUFB4 NDUFA5 ENPP3 CKLF PLEKHM1

Column: CHEM-31-e202404462-s001.pdf-16-C6
Genes (8): C3 PLEKHM1 C5 C9 C7 ENPP3 C4A C2

Column: CHEM-31-e202404462-s001.pdf-16-C5
Genes (6): C3 C6 C12orf57 C7 C4A C9

Column: CHEM-31-e202404462-s001.pdf-22-B1
Genes (10): C3 PLEKHM1 C7 CD80 C9 C12orf57 C2 C6 ENPP3 C4A

Column: CHEM-31-e202404462-s001.pdf-22-B7
Genes (10): SUPT20H PLAC8 BBS9 TBL1XR1 CD80 ENPP3 C6 C5 NUCLEOLIN NDUFA2

Column: CHEM-31-e202404462-s001.pdf-24-B9
Genes (10): SUPT20H NDUFA2 CD80 C12orf57 C3 C7 C9 C4A ENPP3 PLEKHM1

Column: CHEM-31-e202404462-s001.pdf-24-B8
Genes (8): C4A C5 BBS9 SUPT20H PLAC8 CD80 NDUFA2 ENPP3

Column: CHEM-31-e202404462-s001.pdf-31-C3
Genes (9): C5 C7 C12orf57 C6 BBS9 C9 C4B PLAC8 C3
